Gene lists read by software from the paper's tables and supplementary files (Rummagene). Names were converted to human gene symbols, whatever the organism studied; row order is not kept.

Genes (25): TUBB2B, MVP, TUBA3E, EZR, HSPB1, NT5E, CLTC, ANXA1, ANXA5, ANXA8L1, MSLN, HSP90AA1, ENPP3, OVGP1, STOM, ANXA4, GAPDH, RAB5C, HSPA1A, ACTB, CD109, HSPA8, ANXA11, ANXA2, CLU
Column: bioengineering-06-00032.nxml--Murine
Caption: **Table 2**  Proteins identified in oviductal extracellular vesicles (oEVs) in different speciesSymbolOVGP1ANXA1TUBB2BANXA2ANXA4HSPA8ACTBCD109TUBA3EANXA5HSPA1AHSP90AA1NT5EANXA8L1EZRCLTCGAPDHSTOMMSLNMVPANXA11ENPP3HSPB1CLURAB5C

Paper: PMC6632016
